Paper: PMC11962585 (part 2 of 2)
Source: Rummagene, which extracts columns of genes from supplementary tables. Genes are given as human symbols even where the study used another organism, and not in the table's order.

Column: PMIC-25-e202400320-s002.xlsx-Table_S11-Supplementary_Table_11_Comparison_of_heart_surfaceome_with_human_cardiac_cell_surfaceome_Luecke_et_al_2023
Genes (223): A2M, ABCA2, ABCB6, ABCC5, ABCC8, ABCC9, ADAM28, ADORA1, AGT, ALG9, ANO5, APOC4, APOD, APOF, APOM, AQP7, ARSB, ARSD, B3GALNT1, B4GALNT3, B4GALT3, B4GAT1, BMP10, BSCL2, BTD, C1GALT1C1, C2, C4A, CADM2, CANT1, CASD1, CASQ2, CCDC126, CD164, CERS2, CERS6, CFHR1, CFHR2, CFHR3, CHRNA6, CLCN3, CLCN6, CLN5, CLPTM1L, COX5B, CPVL, CREG1, CSGALNACT1, CTSL, DNER, DPP7, EDEM3, EFCAB14, ENPP4, ENPP5, EOGT, ERAP1, ERBB4, ERO1B, EXT2, EXTL3, F11, FAM151A, FAM174A, FAM174B, FAM174C, FAM20A, FAM20B, FAM234B, FKBP7, FNDC5, FOLR1, FREM2, FURIN, GALNT1, GALNT11, GALNT17, GALNT18, GANAB, GAS6, GCNT2, GGCX, GGT7, GINM1, GNPTAB, GNPTG, GOLIM4, GPC4, GRN, H6PD, HEXA, HEXB, HRC, HS2ST1, IGSF1, IGSF11, IL27RA, INHBC, ITGAL, ITM2B, JCHAIN, KCNE1, KREMEN1, LARGE1, LBP, LGMN, LMAN2, LMAN2L, LPA, LRG1, LRP12, LRPAP1, LRRN3, LSMEM2, MAN2A2, MBTPS2, MEGF8, MFSD11, MFSD8, MGAT5, MOG, MST1, MTX1, MUC3B, NAXD, NCEH1, NCLN, NCOR2, NDUFB4, NNT, NOMO3, NPHS1, NPPA, NPTXR, NUP210, PCDHB8, PEBP4, PGAP1, PIGN, PIGS, PIGT, PIK3IP1, PKD1, PLA2G15, POFUT2, POFUT4, POGLUT1, POGLUT3, POMGNT2, POMT2, PON2, PPT1, PROS1, PXDNL, RNF13, ROBO2, RPN1, RXYLT1, SCAP, SCN4B, SCN5A, SELENOP, SEMA6A, SERPINA10, SERPINA3, SERPINA4, SERPINA5, SERPINA6, SERPINA7, SIAE, SIL1, SLC15A2, SLC16A12, SLC1A3, SLC22A4, SLC26A8, SLC29A2, SLC2A12, SLC35A5, SLC36A4, SLC38A9, SLC5A1, SLC8B1, SORCS2, SORL1, SPINT2, SSR1, ST3GAL4, ST3GAL6, ST8SIA2, STIM1, STS, SUCO, SUN1, SV2B, TGOLN2, TM9SF1, TMED4, TMED7, TMEM106B, TMEM131, TMEM219, TMEM231, TMEM245, TMEM259, TMEM43, TMEM62, TMEM87B, TMEM9, TMEM9B, TMTC3, TMUB1, TMX4, TNFRSF19, TOR4A, TPST2, TRDN, TSPAN31, TTC17, UGGT1, VSIG10, WFS1, WNT11

Column: PMIC-25-e202400320-s002.xlsx-Table_S11-Unnamed_1
Genes (153): ABCC4, ACAN, ADAM20, ADAMTS7, ADCYAP1R1, ADGRE1, ADGRF4, AGTR1, ALG12, ANGPTL6, ANO1, APCDD1L, APLNR, AQP1, ARSJ, BACE2, BLTP1, BMP4, BMPER, BPIFA1, BTN3A1, CD14, CD68, CDH10, CELSR1, CEMIP, CHSY1, CNNM2, COL16A1, COL2A1, COL4A2, CPZ, CRLF1, CSMD1, CTSC, CXCL16, CYP2C8, DCST1, DISP1, DKK1, ECE2, EDA2R, EDIL3, ELAPOR2, ENTREP3, EPHB1, EPHB3, ERFE, EVI2A, EYS, F2RL3, FBLN7, FBN3, FLRT1, FST, GALNT5, GDF6, GLT8D1, GPR174, GPRC5B, GREM1, HGF, HS6ST2, HSPA5, HTR6, IL31RA, IL4I1, IQSEC2, ISLR, ITGAX, KCNK3, KIR3DL1, LAMA1, LAMA3, LCAT, LFNG, LMBRD2, LOXL4, LRP3, LRRC32, LRRC4B, LRRN4CL, LSAMP, MEGF6, MEP1A, MFAP3L, MFNG, MMP16, NAGA, NASP, NFASC, NPR2, NRXN3, NTRK2, OPCML, OR10G8, PCDH10, PCDH12, PCDH19, PCDHGB7, PCSK5, PI16, PIEZO2, PLA2G10, PLAT, PLAU, PLXDC2, PPIB, PRND, PSG11, PSG4, PSG9, PTGER2, PTGIR, PTPRZ1, RNF122, ROR2, RYK, S1PR2, SCUBE3, SEMA4G, SERPINE2, SFRP4, SHISA4, SIGLEC5, SLC22A23, SLC22A3, SLC23A2, SLC24A3, SLC2A3, SLC2A9, SLC3A1, SLC6A9, SLIT3, SNED1, SPAST, SPP1, TBXA2R, TGFB3, THBS2, THBS3, TLR4, TMEM26, TMEM63C, TNFAIP6, TNFRSF11B, TRABD2B, TRIM28, TRPC6, TTC13, UNC5D, VLDLR, WNT5B

Column: PMIC-25-e202400320-s002.xlsx-Table_S11-Unnamed_2
Genes (138): ABCA1, ABCA8, ACVR1, ADCY9, ADGRE2, ANO6, ANTXR1, ATP6AP1, ATRN, BMPR2, BST2, BTN2A1, CADM4, CD151, CD274, CD276, CD40, CD46, CD47, CD48, CD55, CD58, CD59, CD63, CDC50A, CLDND1, CNNM4, COL6A1, COL6A2, CPD, DCBLD2, DNASE1L1, ECE1, EMILIN1, EMP3, EPHA2, EPHB2, ERBB2, F3, F5, FAP, FAS, FAT1, FBN1, FBN2, FCGRT, FSTL1, GOLM1, HEG1, HLA-B, HLA-C, HYOU1, IFNGR1, IGSF8, IL13RA1, IL17RA, IL6ST, ITGA2, ITGA4, LAMA5, LAMB1, LAMB2, LAMC1, LAMP1, LAMP2, LGALS3BP, LRP1, LRRC8A, LTBP1, LTBP2, LTBR, M6PR, MCAM, MICA, MME, MPZL1, MYORG, NCSTN, NECTIN1, NPTN, NT5E, PANX1, PCDH9, PGAP6, PLAUR, PLOD1, PLOD3, PLPP1, PLPP3, PLXNB1, PTPRJ, PTPRK, RNF149, ROBO1, S1PR3, SCARB2, SGCE, SIRPB1, SLC11A2, SLC12A2, SLC19A2, SLC1A5, SLC22A5, SLC29A1, SLC2A1, SLC39A14, SLC39A6, SLC43A3, SLC44A2, SLC46A1, SLC4A7, SLC6A8, SLC7A1, SLC7A2, SLC9A7, SLCO3A1, SLIT2, SPPL2B, STT3A, STT3B, SYPL1, TGFBR2, THBS1, THSD4, TM2D1, TM2D3, TM9SF3, TMED9, TMEM87A, TNC, TNFRSF1A, TSPAN13, TSPAN4, TSPAN9, TTYH3, TXNDC15, UNC5C, VASN

Column: PMIC-25-e202400320-s002.xlsx-Table_S11-Unnamed_3
Genes (117): A1BG, A4GALT, ACE2, ACKR3, ACP2, ADAMTS15, ADCY5, ADCY6, ADGRA3, ADGRD1, AMIGO1, APCS, APOB, ASAH1, ATP6V0A2, ATRAID, BACE1, BMP1, C1QA, C4BPB, CACNA2D2, CALU, CDH11, CHST7, CLCN5, CNNM3, COL6A6, CORIN, CTSB, CTSF, CYBB, DKK3, EXT1, FAM20C, FCGR1A, FGFRL1, FKRP, FMOD, GAA, GLB1, GLMP, GNS, GOLM2, GPNMB, HGSNAT, HLA-DPA1, HLA-DPB1, HMCN1, HP, HPR, HSPA13, IGSF3, IL17RD, INHBE, ITFG1, LGR4, LILRB1, LMBRD1, LRP5, LTBP3, MAN2B1, MCOLN1, MFAP5, MGAT4B, MMP23B, MUC13, ORM2, OSTM1, P2RX4, P4HA2, PAMR1, PLBD2, PLD3, PLTP, PODN, POPDC1, PPM1L, PROM1, PSAP, PTGDS, PTTG1IP, QSOX2, RFNG, SCN2B, SCN7A, SDK2, SEL1L, SEMA5A, SERINC1, SERPINA1, SERPINH1, SIDT2, SLAMF6, SLAMF7, SLC12A4, SLC2A4, SLC38A1, SLC39A8, SLC5A3, SLC6A2, SLC6A6, SLC8A1, SLC9A6, SLC9D1, SPPL2A, SRL, ST14, ST3GAL1, TENM2, TIMP1, TLR3, TMEM182, TMEM63A, TOR1AIP2, TOR1B, TPP1, VSIR

Column: PMIC-25-e202400320-s002.xlsx-Table_S11-Unnamed_4
Genes (77): ADAMTSL1, ADGRL4, ANGPTL4, AXL, BST1, C1orf159, CACNG8, CALCRL, CDCP1, COL1A1, COL1A2, COL5A1, COL5A2, DCBLD1, DCHS1, DKKL1, EMP1, F2R, FZD4, GDF15, GGT1, GPR161, GPR176, HHIP, HRH1, HYAL2, ICOSLG, IFNAR1, IL10RB, IL4R, ITGA11, ITGB3, JAG1, KIRREL1, LIPG, MILR1, MMRN1, NCR3LG1, NECTIN3, NEGR1, NOTCH1, NOTCH2, NRCAM, NTM, OSMR, P3H1, PACC1, PCDHGA11, PCDHGA7, PCDHGB4, PCDHGB5, PCDHGC3, PEAR1, PIEZO1, PLOD2, PLPP2, PLXNA2, PLXNA3, PTK7, PTPRB, PTPRF, PTPRS, RELL1, SCARF2, SERPINE1, SLC19A1, SLC26A2, SLC39A10, TENM3, TFPI, TFPI2, THSD1, TMEM132A, TNFRSF10C, TPBG, ULBP2, VIPR1

Column: PMIC-25-e202400320-s002.xlsx-Table_S11-Unnamed_5
Genes (63): ABI3BP, ACE, ADAM10, ADAM17, ADGRL2, ALCAM, ALPL, ANPEP, ATP1B1, ATP1B3, BCAM, BGN, BSG, CACNA2D1, CD109, CD34, CD44, CDH13, CDH2, CLU, COL6A3, CPM, CSPG4, DPP4, EMB, ENTPD1, FAM234A, FBLN2, FN1, GGT5, GLG1, GPC1, HPX, HSPG2, ICAM1, ICAM2, IGF1R, IGF2R, ITGA1, ITGA3, ITGA5, ITGA6, ITGAV, ITGB1, ITGB5, LAMA4, LNPEP, NID2, NRP1, PCDH7, PECAM1, PLXNA1, PLXNB2, PODXL, POSTN, PRNP, PTGFRN, PTPRM, PVR, SIRPA, SLC3A2, TFRC, VTN

Column: PMIC-25-e202400320-s002.xlsx-Table_S11-Unnamed_6
Genes (57): ABCC1, ADAM23, APMAP, B3GNT2, BPNT2, CADM1, CD37, CD53, CD70, CD82, CEACAM18, CHST12, CLPTM1, CNTNAP1, CTSD, DGCR2, ELFN1, F11R, FGFR1, FLT1, GBA1, GPR107, HLA-A, HLA-DRA, HLA-DRB1, HLA-E, HLA-G, HSP90B1, ICAM3, IFNAR2, IGFBP3, ITGB7, LY75, MEGF9, MELTF, MET, MPZL2, NPC1, NTN4, OLFML3, P4HA1, PCYOX1, PTPRC, ROR1, S1PR5, SLC12A6, SLC15A4, SLC1A4, SLITRK4, SORT1, SSR2, SUSD2, TMEM179B, TMEM181, TMX3, TSPAN3, TSPAN6

Column: PMIC-25-e202400320-s002.xlsx-Table_S11-Unnamed_7
Genes (54): ADAM15, ADGRF1, ADGRG1, ADGRG6, ADORA2B, ANGPT1, ANGPT2, CACHD1, CADM3, CDH4, CLEC14A, CLEC1A, CLEC2B, CRIM1, CSF1, DLL4, DSG1, EFNB2, FAM171A1, FAT4, FCN2, FKBP10, FLRT2, FLT4, GDPD5, GFRA1, HAPLN1, IKBIP, IL18R1, IL3RA, ITGA10, KDR, KIT, LDLR, LEPR, LRRC8B, MAN2A1, MERTK, NOTCH2NLB, NOTCH4, PCDH17, PCDHGB1, PDCD1LG2, PRSS23, PTX3, SLCO2A1, SULF1, SULF2, SUSD5, TGFB1, TGFB2, TSPAN15, UNC5B, VWF

Column: PMIC-25-e202400320-s002.xlsx-Table_S11-Unnamed_8
Genes (37): AHSG, AMBP, AOC3, APOH, ASPN, ATG9A, CD163, CD36, CFH, COL14A1, COL15A1, DCN, DSC2, EMILIN2, ENPEP, F2, FBLN1, FBLN5, ITGA7, ITGA9, ITGB2, ITIH2, KNG1, LAMA2, MASP1, MFAP4, NECTIN2, OGN, ORM1, PRELP, SERPINC1, SERPIND1, SGCA, SGCD, SGCG, SOD3, STEAP4

Column: PMIC-25-e202400320-s002.xlsx-Table_S11-Unnamed_9
Genes (32): ADAMTS2, ADGRA2, AMIGO2, CA12, CDH6, CLMP, COLEC12, EFEMP2, EFNB3, EPHA5, ICAM5, IGDCC4, IL1R1, ITGB8, LOX, LRP10, LRRC15, MDGA1, MXRA5, MXRA8, NCAM2, NOTCH3, PAPPA, PCDH18, PCDHGA12, PCDHGA3, PDGFRA, PTPRD, SEZ6L2, SV2A, TCTN2, TLL1

Column: PMIC-25-e202400320-s002.xlsx-Table_S11-Unnamed_10
Genes (32): ADAMTS9, CD38, CD69, CTHRC1, DMBT1, ELFN2, EVA1C, HLA-F, IL13RA2, IL33R, LYPD1, MICB, MST1R, OTOGL, PCDHGA8, PGF, PTGER4, QPCT, RHBDF2, S1PR1, SELE, SEMA6B, SLC44A1, SLC4A10, SLCO4A1, TACSTD2, TENM1, THSD7A, TLR2, TMC7, TNFRSF11A, TNFSF18

Column: PMIC-25-e202400320-s002.xlsx-Table_S11-Unnamed_11
Genes (29): AFM, ALB, C4BPA, C6, C8B, CACNA1C, CFB, CFI, CHL1, CP, CPB2, CXADR, FGG, FKBP9, GPLD1, HRG, ITIH1, ITIH4, KLKB1, LIFR, LPL, LUM, MIA3, PAM, PBXIP1, PON1, SERPINF2, SERPING1, TF

Column: PMIC-25-e202400320-s002.xlsx-Table_S11-Unnamed_12
Genes (21): ADGRF5, CD200, CDH5, CEMIP2, EFNB1, ENG, ENPP1, EPHB4, IL1RAP, MRC2, NRP2, PCDH1, PLXND1, PROCR, PTPRG, PXDN, RECK, SEMA7A, TEK, THBD, VCAN

Column: PMIC-25-e202400320-s002.xlsx-Table_S11-Unnamed_13
Genes (18): ABCA9, ADAMTSL4, ATP6V0A1, C1QTNF3, EDNRA, HEPH, LRP4, MRGPRF, NCAM1, PDGFC, PDGFRB, SEMA3C, SEMA4C, SLC12A9, SLC2A13, TMEM63B, TSPAN8, VSTM4

Column: PMIC-25-e202400320-s002.xlsx-Table_S11-Biotin_intersections
Genes (15): ADRA1B, CD80, EMC1, LMF2, LRRC8C, NAGPA, NLGN1, NOMO2, P2RY2, RCN1, SEMA4D, SLAMF1, SLC12A7, SLC44A5, SUN2

Column: PMIC-25-e202400320-s002.xlsx-Table_S11-Unnamed_15
Genes (13): AGRN, APLP2, ART4, COLGALT1, DAG1, EPHA4, INSR, MFGE8, MMRN2, SCARB1, SEMA4B, STAB1, TINAGL1

Column: PMIC-25-e202400320-s002.xlsx-Table_S11-216_proteins
Genes (13): AREG, CNTN3, CTSK, DSC3, DYM, FRAS1, PCDHGB3, SCARA3, SMO, TENM4, TNFRSF21, TRHDE, WNT5A

Column: PMIC-25-e202400320-s002.xlsx-Table_S11-Unnamed_17
Genes (12): CCDC80, CEACAM1, CILP, COL3A1, ECM1, FGA, ITGA8, L1CAM, MATN2, PPIC, SERPINF1, TNXB

Column: PMIC-25-e202400320-s002.xlsx-Table_S11-Unnamed_18
Genes (10): CD93, COL18A1, ESAM, FGL2, LOXL2, LYVE1, PLVAP, ROBO4, TIE1, VCAM1

Column: PMIC-25-e202400320-s002.xlsx-Table_S11-Unnamed_19
Genes (9): ANGPTL2, COL12A1, DSG2, JAM2, LTBP4, NEO1, NPR3, SGCB, THY1

Column: PMIC-25-e202400320-s002.xlsx-Table_S11-Unnamed_20
Genes (5): CALR3, FAM171A2, GABBR2, NOX4, NTSR1

Column: PMIC-25-e202400320-s002.xlsx-Table_S12-53_proteins
Genes (622): AAK1, AARS1, ABCB9, ABCF1, ABCF2, ABI3BP, ACADL, ACE, ACO1, ACO2, ACSF2, ACSL1, ACSL6, ACSS1, ACTN1, ACTR3, ADAM10, ADAM17, ADAM9, ADAMTSL5, ADD1, ADGRF5, ADGRL2, ADH5, ADIPOQ, ADK, AEBP1, AFM, AGPS, AGRN, AHCY, AHSG, AKAP1, AKAP6, ALB, ALCAM, ALDH16A1, ALDH5A1, ALDH6A1, ALDOA, ALPL, AMBP, ANGPTL2, ANKFY1, ANKRD17, ANPEP, ANTXR2, AOC3, AP1B1, AP2A1, AP2A2, AP3M1, APEH, APEX1, APIP, APLP2, APOA1, APOA4, APOH, ARHGEF12, ART1, ART3, ART4, AS3MT, ASPN, ATE1, ATG9A, ATIC, ATP13A1, ATP1B1, ATP1B2, ATP1B3, ATP6V1A, ATP6V1B2, AZGP1, B2M, BABAM2, BCAM, BCKDHB, BGN, BPNT1, BSG, BTNL9, C3, C4B, C4BPA, C5, C6, C7, C8A, C8B, C8G, C9, CA4, CACNA1C, CACNA2D1, CAMK2B, CAMK2D, CAMK2G, CAND2, CAP1, CAP2, CAPN2, CAPN7, CAPZB, CARS1, CAST, CCDC80, CCT3, CCT5, CCT7, CCT8, CD109, CD163, CD200, CD300LG, CD34, CD36, CD44, CD47, CD93, CDC42, CDH13, CDH2, CDH5, CDK5, CEACAM1, CEMIP2, CFB, CFD, CFH, CFHR4, CFI, CFP, CHL1, CILP, CLTC, CLU, CNN2, COL12A1, COL14A1, COL15A1, COL18A1, COL3A1, COL5A3, COL6A3, COLGALT1, COPB1, CORO1B, CORO1C, CP, CPB2, CPM, CPN1, CPN2, CPNE1, CPOX, CPPED1, CPT1B, CR1L, CSDE1, CSK, CSPG4, CTNNA3, CTNNB1, CXADR, DAG1, DARS2, DBNL, DCN, DCTN1, DDB1, DDX3X, DDX3Y, DLAT, DMPK, DNAJA1, DNPEP, DPEP1, DPP4, DPP9, DPT, DPYSL2, DPYSL3, DRG1, DSC2, DSG2, DSTN, DTNA, DUT, ECM1, EEF1G, EEF2, EFEMP1, EFNB1, EGFR, EHBP1L1, EIF3D, EMB, EMILIN2, EML1, EML2, ENG, ENPEP, ENPP1, ENPP3, ENTPD1, ENTPD2, EPHA4, EPHB4, EPHX2, EPRS1, ESAM, ESD, ETFDH, ETHE1, F10, F12, F2, FAM120A, FAM120C, FAM234A, FARSB, FBLN1, FBLN2, FBLN5, FBXO40, FCSK, FDXR, FERMT2, FETUB, FGA, FGB, FGG, FGL2, FKBP8, FKBP9, FLNA, FLNB, FN1, FNBP1, FSCN1, GART, GBP2, GBP7, GC, GCSH, GGT5, GLG1, GLYR1, GMPPA, GNAI2, GNAO1, GNB1, GNB2, GOT1, GP5, GPC1, GPC6, GPLD1, GPT, GPX3, GRK2, GSN, GSPT1, GSR, GTPBP1, GUCY1B1, GYS1, HACL2, HADHA, HBS1L, HCCS, HERC4, HGFAC, HIP1, HK1, HK2, HMGCS1, HNRNPUL2, HPX, HRG, HSD17B7, HSDL1, HSPA12A, HSPA12B, HSPA4, HSPA4L, HSPG2, HSPH1, IARS1, IARS2, IBA57, ICAM1, ICAM2, IDH2, IDH3G, IGF1R, IGF2R, IGFBP7, IL1RAP, IL6, IMPA1, INPPL1, INSR, IPO5, ITGA1, ITGA2B, ITGA3, ITGA5, ITGA6, ITGA7, ITGA8, ITGA9, ITGAV, ITGB1, ITGB2, ITGB5, ITIH1, ITIH2, ITIH3, ITIH4, ITIH5, ITPKB, JAK1, JAM2, JAM3, KANK2, KARS1, KIF13B, KIF1C, KIF5B, KLC1, KLC4, KLHL40, KLHL41, KLKB1, KNG1, KPNA1, L1CAM, L3HYPDH, LAMA2, LAMA4, LANCL2, LAP3, LARS2, LCP1, LDHD, LGALS1, LGI1, LHPP, LIFR, LIMCH1, LIMS1, LNPEP, LOXL1, LOXL2, LPL, LRRC39, LRRC47, LTBP4, LUM, LYVE1, MAN2C1, MAP2K4, MAPT, MASP1, MATN2, MEAK7, MEMO1, METAP1, METAP2, MFAP4, MFGE8, MFN1, MFN2, MIA3, MMRN2, MOB4, MRC1, MRC2, MTAP, MTHFD1, MTRF1, MYBPHL, MYH3, MYLK3, MYO1C, MYPN, NAA30, NAALAD2, NAE1, NARS1, NDRG1, NDRG2, NDUFS1, NDUFS2, NDUFV1, NECTIN2, NEO1, NIBAN1, NID1, NID2, NIF3L1, NLN, NOMO1, NOP56, NOS3, NPEPL1, NPR3, NRP1, NRP2, NSF, NTN1, NUDT13, NUP155, OBSL1, OGA, OGDH, OGDHL, OGN, OGT, OPA1, OPLAH, ORM1, OSBP, OTUD4, OXSM, PABPN1, PAICS, PAM, PAPLN, PARP1, PBXIP1, PCDH1, PCDH7, PCOLCE, PDF, PDLIM5, PDXK, PECAM1, PELO, PFKFB2, PFKL, PFKM, PFKP, PGD, PGM5, PGP, PHKA1, PITRM1, PKM, PKP2, PLAA, PLCB4, PLCG1, PLG, PLVAP, PLXNA1, PLXNB2, PLXND1, PMM2, PMPCA, PMPCB, PNPT1, PODXL, POLR2B, PON1, POSTN, PPIC, PPM1G, PPME1, PPP1CA, PPP1CB, PPP1R3A, PPP2CA, PPP5C, PRELP, PREP, PRKG1, PRNP, PROCR, PRPS1, PRRC2C, PRUNE1, PSMD1, PSMD2, PSMG1, PTGFRN, PTGR2, PTPN11, PTPRA, PTPRG, PTPRM, PVR, PXDN, PZP, QARS1, RAB11FIP5, RAB8B, RABGGTA, RAPH1, RARS1, RBBP4, RBBP7, RECK, RFTN1, RHOC, RHOT2, RNH1, RNPEP, ROBO4, ROCK1, RPTOR, RTCA, RTCB, RTN4, SACS, SAE1, SAFB, SAMHD1, SCARB1, SDCBP, SDHA, SEC23IP, SEMA4B, SEMA7A, SEPTIN8, SERPINC1, SERPIND1, SERPINF1, SERPINF2, SERPING1, SETD7, SGCA, SGCB, SGCD, SGCG, SH2B1, SHANK3, SIRPA, SLC25A19, SLC3A2, SLC4A1, SLC4A3, SLK, SMOC2, SMYD2, SND1, SNRNP200, SNTA1, SOD3, SORBS2, SPARCL1, SPART, SPON1, SRP68, SRPK2, STAB1, STARD10, STAU1, STEAP4, STRAP, TAPT1, TBC1D15, TBC1D9B, TEK, TF, TFRC, TGFBI, TGFBR3, TGM2, THBD, THBS4, THNSL1, THOP1, THY1, TIE1, TINAGL1, TMPO, TNPO1, TNXB, TOMM70, TPP2, TRAPPC10, TSFM, TTLL12, TTR, TUBA1C, TUBA4A, TUBA8, TUBB, TUBB2A, TUBB6, TUFM, TXNRD1, TXNRD2, TXNRD3, UAP1L1, UBA1, UBE2Z, UBE3A, UQCRC1, USO1, USP15, USP19, USP4, USP47, USP5, VARS1, VARS2, VCAM1, VCAN, VDAC2, VPS16, VTN, VWA1, VWA5A, WDR1, WDR26, XPNPEP1, XRN2

Column: PMIC-25-e202400320-s002.xlsx-Table_S13-Unnamed_1; PMIC-25-e202400320-s002.xlsx-Table_S14-Supplementary_Table_14_Heart_surfaceome_and_paired_tissue_RNA_expression_nTPM_transcripts_per_million_from_Human_Protein
Genes (47): ACO2, AKAP6, ART3, ASPN, BGN, CACNA1C, CAMK2B, CAMK2D, CDH13, CDH2, CPT1B, CTNNA3, DTNA, ENG, FBLN2, FBXO40, GOT1, GSN, GYS1, IDH2, KIF1C, LDHD, LPL, LRRC39, MASP1, MFN2, MYBPHL, MYLK3, MYPN, NDUFS1, NIBAN1, NTN1, OGDH, PAM, PDLIM5, PKP2, PPP1R3A, SDHA, SGCA, SGCD, SGCG, SLC4A3, SMYD2, SNTA1, SORBS2, THBS4, TUBA8
